Gene lists read by software from the paper's tables and supplementary files (Rummagene). Names were converted to human gene symbols, whatever the organism studied; row order is not kept.

Genes (7): CCL3, CXCL11, CXCL2, GAPDH, IL18, MUC5AC, TNF
Column: KBIE_12_1965813.nxml--Genes
Caption: method was used to calculate the relative mRNA expression. Primer sequences were displayed in **Table 1**  Primer sequences for quantitative real-time RNACXCL11CXCL2CCL3TNFIL-1BIL-18MUC5ACNF-κBGAPDH

Paper: PMC8806810
